Source: Rummagene, which extracts columns of genes from supplementary tables. Genes are given as human symbols even where the study used another organism, and not in the table's order.

Genes (16): G6PC1, IL6, NR1H4, PCK1, CYP7A1, IL10, CAT, PC, CYP8B1, SCD, LIPE, PNPLA2, IL2, SOD1, PCK2, CYP27A1
Column: Data_Sheet_1.docx-1-Genes
Caption: of the basal diet for all piglets met the National Research Council (18) recommendation (**Supplementary Table 1**)  Click here for additional data file

Paper: PMC9534482
